Paper: PMC12745296
Gene lists read by software from the paper's tables and supplementary files (Rummagene). Names were converted to human gene symbols, whatever the organism studied; row order is not kept.

Column: Table_1.xlsx-Sheet1-Unnamed_0
Genes (11): ASPNAT, CADM4, CAMK2B, GAPDH, IGF2R, IL36R, IL6, PTEN, PTX3, TJP1, TSPAN1
